Paper: PMC4532728
Gene lists read by software from the paper's tables and supplementary files (Rummagene). Names were converted to human gene symbols, whatever the organism studied; row order is not kept.

Column: mmc1.docx-0-Factor
Caption: Supplementary tables
Genes (8): GATA1, IL6, MYOD1, MZF1, SREBF1, TBP, TFAP2A, ZEB1
